Paper: PMC3923276
Gene lists read by software from the paper's tables and supplementary files (Rummagene). Names were converted to human gene symbols, whatever the organism studied; row order is not kept.

Column: jid2013381a.nxml--Gene
Caption: Six SNPs met the Bonferroni threshold with Pallele<10−8; two of these six had Pgenotype<10−8 (**Table 2a**)  Significant SNPs identified in the discovery group, and results of the first and second replication groupsKCND2DIAPH2IL1RAPL2ZNF469DACH2EDEM1
Genes (6): DACH2, DIAPH2, EDEM1, IL1RAPL2, KCND2, ZNF469
